Source: Rummagene, which extracts columns of genes from supplementary tables. Genes are given as human symbols even where the study used another organism, and not in the table's order.

Genes (592): DESI2, BCOR, RAB30, NKX3-1, KLF3, GAPDH, RPLP0, DYNC2I1, ARF6, SST, NPLOC4, SMARCC1, EMCN, TRMT44, ATL3, ESRRA, ZFAND2B, DLX1, TAF1D, FBXO9, SETD1B, ZNF331, ERBB4, FGF13, RBM39, RACK1, TAS2R16, TEX2, MIA3, SRRT, RPLP1, PTBP1, VPS37B, PCLO, ATG16L1, PRKCH, TET3, ADAMTSL3, FOXA1, BLCAP, SRSF3, MRPL20, KLC1, NUDCD3, RBM14-RBM4, C4orf33, H4C2, DDHD2, CDC42BPB, SDK1, LARP4B, OR2K2, PUM1, LRATD2, ANKRD40, PIM1, PNPLA7, GRIN1, RARB, EEF2, UBR4, ADGRL3, TMED3, GREB1L, IFNGR2, CXCR4, TLE3, PPP2R1B, TARP, TSC22D1, ENO1, AMD1, MIDEAS, RPL8, SURF4, GUCY1A1, FOXK1, STEAP2, PPP3CA, PRAC1, TRPM4, NCOR2, PRR12, PHF21B, NFIX, SKI, MSL2, CANT1, SOX4, ADGRG6, DIDO1, FAM174B, SF3B2, CITED2, PPP4R2, RDX, HOMER2, SLC37A1, RALY, ITPR1, CCDC47, MYZAP, FAM20C, SLC38A1, HNRNPL, LRIG3, ADARB1, CEBPB, GRID2, MNX1, CTBP1, TMPRSS2, THSD4, PTMA, XBP1, DHX9, KLK2, BRD1, LARGE1, SAXO4, KBTBD2, PRLH, HOXA9, FNDC3B, TRIB1, NFIB, SLC38A2, MTERF4, ABR, AGAP3, SAE1, FOXN3, DDX56, CDK5R1, MYO1D, BKGD, RNF41, MESP1, GSTP1, SREK1, CCNL2, BRI3, C8orf44-SGK3, PHB2, RAB20, SLC19A1, TBX3, ZNF586, RPL26, ZNF614, H3-3B, EPB41L4B, MFHAS1, RMND5B, ZNF217, RIPK4, RTN4, RPS7, EXD2, SUMO2, SEPTIN9, MAML1, RPL18, DDX47, TXNIP, FBXO15, CSKMT, ZNF816-ZNF321P, TRAF4, SPON2, PARP8, YWHAE, CD9, MYH9, ANKRD6, TTC6, ORC5, GATA2, CBX4, NRG3, SLC25A33, PRAC2, MLLT3, INTS7, GPAT3, HMBS, SIK3, TANK, RASSF3, TXNRD1, ALDH1A2, TMEM45B, LIMD1, RPS18, MRPS26, GCOM1, ARHGAP35, EHF, NKIRAS1, RPS19, RUVBL1, RBM4B, GLUD1, TGIF1, SPINT2, IGF2BP3, H4C3, GOLGA3, CTDSPL, NUB1, CLK1, FAM222B, CSNK1A1, TOP6BL, NEUROD1, NLN, CD5, SLCO4A1, STK11, SLC35E1, LSS, RBM15, SRCAP, MMP26, APLP2, RPS29, AKR1A1, SSBP3, ADAR, PWWP2B, RAMP1, EPN3, UBE2O, CLCA2, TUBB4B, NDUFB10, RPL19, ODF2, KIF22, RCC1, MACO1, RPS3, SNRNP70, CANX, EIF4G1, PROM1, UPF1, RBM7, CYB561, CASP2, CTPS1, PRPF8, DLG2, ZNF587B, TLCD1, MCL1, FLNB, ABHD17A, TENM4, ABL1, ATF4, FAAP24, FBXL14, ARHGDIA, CCND1, SLC45A3, METTL23, EPS15L1, AP1B1, PREX1, NDRG1, PLPP5, KRT86, SH3RF1, UBA2, GPR160, CRYBG1, GRHL2, ZNF775, RPL6, RBM14, RPS19BP1, SRSF1, SUN1, STXBP5L, HNRNPH1, NEU1, RPS8, NET1, IGF1R, PDHB, RIPOR2, MCM7, LCOR, RPL3, TBC1D9B, USP36, PMEPA1, NUP54, RBMS1, PARP1, MRPS23, BPY2, TPCN1, SLC3A2, MYO1C, GADD45G, NELFB, ABHD2, CBFA2T2, CSNK1D, PDE9A, NAA38, THAP9, TP53, IRF2BPL, HOXA13, ILF3, RPS9, LUZP1, ATP13A4, RHPN2, RERE, TPT1, PRPF6, MED15, DAZAP1, SLC60A1, FGF9, IQCJ-SCHIP1, LTBP3, ACP3, RPL13A, CASZ1, YTHDF1, QTMAN, H4C5, COG1, EIF4B, CACNA2D1, RAD21, MIPOL1, L3MBTL4, DIPK2A, BRD2, CBR4, NFKBIA, RPRD1B, MRO, GRK2, SNAPC4, PRUNE2, P4HB, RSRC2, YBX1, U2AF2, GPAM, NSUN4, NR2F2, FBXO10, SPOCK3, C1QTNF3, LRPPRC, TNS3, IRF2BP2, ST20-MTHFS, NSUN2, EPCAM, KMT2A, RPL12, SSU72, COX20, L3MBTL1, RPL37, CHD2, UBC, PPP1R1C, CLSTN2, UBR5, URB1, RCC2, RPL4, UQCRH, PLAT, ABCA13, GCN1, ARID4A, GOLPH3, FYCO1, RAP1GAP, COL5A2, EFNA5, RNF44, KCNMA1, ACAA2, LTO1, AGPAT3, PRSS16, XRCC5, SLC50A1, UQCC2, LAMB1, PXDN, SNX22, HMCN1, ACACA, VPS51, ZBTB16, AOPEP, UBE3C, CCT6A, E2F7, FBXO21, KLF4, PTGES3, MARK2, RPS10-NUDT3, CMBL, OAZ1, ECI1, TUBB, WNT5A, BRS3, RILP, H4C15, ANKRD10, ABTB2, SMS, KRABD2, BCKDHB, C1orf116, ZNF716, ALG10, HNRNPC, MCCC2, DPY19L2, SCARB1, ZMYND8, FASN, PTPRB, EEF1A1, KANSL1, MRPL58, CPA6, SRSF2, SAFB2, TBCD, UBE2E1, LRRC47, NR1D2, C6orf132, CPNE4, HIPK2, ZNF649, FERMT2, GRM7, COPS6, RGMB, ABHD18, MATR3, COBL, GRIN2B, BMAL1, DGKH, ZNF550, AKAP9, AFF1, HNRNPA1, RPL28, UTRN, DELE1, KCNH5, TMEM100, DOCK4, CREBZF, TTI1, SRSF7, GLI3, ESRP1, NPEPPS, RASGEF1B, ACIN1, LRP5, CLK3, CSTF1, PCBP2, SCAF8, PUM2, RNF213, AR, TIMM22, LAMA3, LSAMP, RPL18A, KIF26B, FAM43A, RNF145, QRFP, RABL6, HSPA8, ALDH1A1, AKAP7, TACC3, ADRA2A, MBNL2, PAFAH1B1, SF1, CHD6, TRIM8, MAZ, NYAP2, PLD1, IQGAP1, CHODL, FKBP4, PCF11, PACS1, NAPA, DOP1B, ZNF503, NDUFS4, MESP2, ARHGEF7, RPL41, ZNF385B, PLPP1, FNBP1L, RPL27A, DNAJB14, FCHSD2, STIP1, NACA, SLC2A1, EIF5, NAALADL2, GPR137, IZUMO3, DPH6, SLC35B2, MACROD1, IQCN, XKR9, ERG, NDRG3, ID2, GALR1, DDIT4, SDHA, ACTG1, SMIM7, SUMF2, MNT, WDR26, ST7, TNFSF8, SUPT6H, ATP5F1B, POLM, TCEA3, KPNB1, RPL10A, LRRFIP1, SIM2, WNK1, RPS6, SIRAL2, TOLLIP, SREBF1, PDE4D, HOXB13, EIF3H, CKB, YWHAZ, ZNF787, CWC22, MID1, TASP1, EML6, RPL17-C18orf32, RPL14, CUL5, ACSS1, PRRC2B, EIF4A2, GAL3ST1, TLE4, BAIAP2, ZFX, RPL23A, RPS15, NMT2, ZFYVE21
Column: 41467_2020_20820_MOESM22_ESM.xlsx-Supplementary_Data_19-Unnamed_23
Caption: AR/ERG co-bound genes (e.g., p21/CDKN1A) (Fig. 5f, g, Supplementary Fig. 9a–e, and Supplementary Data **19**)  Supplementary Data 19

Genes (100): GREB1, ABHD12, PRKCD, ATP8B4, ACOX2, ARRDC1, ABCC4, C2orf76, SLC25A4, AGR2, PGAP6, TM4SF1, LAT2, PRR5, HGD, ZFAND3, ZNF761, IDH1, ARHGAP26, ALDH1A3, MYBPC1, PLA2G4E, CYP4F8, PLPP5, MTRFR, CLDN8, SEMA3C, GPNMB, PTPRM, C1orf116, DEGS1, MLPH, OSGIN1, IFRD1, B3GAT1, CCDC57, CHRNA2, C17orf58, FAM107A, KCNMA1, PFKFB2, BOC, TPD52, TBC1D8, FKBP5, SDK2, LGI3, ANKRD10, GP2, ATP6V1G1, SCYL1, PKP1, STX19, TRPM8, CYTH1, HOXA10, SELENOS, ATP7B, ANXA2, MTCL1, CHKA, TRPM2, MOGAT2, CREB3L4, CSGALNACT1, DBI, STK39, ANKH, TM9SF3, WWTR1, GYS1, PACSIN2, IGF1R, FAH, SLC37A1, PALM, MLLT11, TTC12, SCGB2A1, PICK1, GOLGA3, TUBA3D, NUDT22, CD82, GOLPH3, GTPBP2, SNAI2, VSTM2A, PEX11A, WIPI1, CD9, TECPR1, GDF15, PITHD1, DPP4, EPS15L1, HOXA11, CNOT12, GIPC1, BCL6
Column: 41467_2020_20820_MOESM6_ESM.xlsx-Supplementary_Data_3-Unnamed_2; 41467_2020_20820_MOESM6_ESM.xlsx-Supplementary_Data_3-Unnamed_4
Caption: analyzed the transcriptome changes of the VCaP cells overexpressing SPOP mutants (SPOP-MTs; SPOP-Y87C, -F102C, -F1**3**)  Supplementary Data 3

Genes (1110): FYCO1, HDAC3, RPS18, REG4, PCID2, FJX1, PARP16, ELAC2, FBL, MTIF2, MARCHF6, VTA1, PTPN11, SCFD2, NOP9, EIF3H, SYK, CDK19, CTC1, CUL3, HSP90AB1, PTAR1, CUL4B, UNG, MRPL3, ETS2, EIF3A, LPXN, SLC11A2, UBE3A, GEMIN4, VIRMA, SCN2A, CA11, CCDC50, RBM12, WBP11, PRPF8, HIPK3, RPL4, NAT10, IVNS1ABP, FARSA, PCIF1, LSM11, FDX1, TP53INP1, TMEM69, GATA2, MRGPRX3, ZKSCAN1, TSEN54, PDIK1L, KIF4A, C12orf76, PRPF19, SLC25A40, ENOX1, RPL5, SMAD3, NUDCD1, SRGAP2, FRMD6, CCDC28A, TRMT5, SYNCRIP, DDX23, SCAPER, RACK1, FUBP1, POLR1B, ATP23, SERINC3, TCP11L1, SMARCC1, NIP7, SSTR5, ESYT1, ELF1, IDH3B, NUBP2, CNOT8, SP3, CLUH, TBC1D15, IRF2BP2, TAF5L, PRICKLE4, ZBTB26, TMEM129, ZNF503, QDPR, CNNM1, MAL2, RPLP1, PPT1, PRPF6, TMEM117, CCNI, MRM2, GTF3C3, PRPSAP1, FBXO4, NOL8, GBE1, FBXO33, SCAMP5, FBXO11, MYO19, ILF3, ENOX2, DDX10, CENPP, NOD1, SNU13, POLA1, SEH1L, TOE1, ITM2A, RAB39A, ATG4C, BYSL, DET1, SCIN, PRPF38A, CSTF2, BOP1, PPP1R9B, HOOK1, EIF5A2, ACOXL, RPSA, EEF1B2, ZNF219, BTG1, LGALS3BP, DDX18, GDI2, EEF1A1, CFAP300, DUSP2, TMEM45B, RAE1, RCC1, XIAP, WDR75, DPY19L3, FRG1, RPL27, RDX, U2SURP, CCDC85B, RPL39, VSTM5, CAPN15, ADGRE5, ALOX15, CEP295, OSGEPL1, TRMT6, GLRB, NIFK, CHML, ARHGAP20, EFTUD2, RRP15, TSLIG2, STARD7, PIGN, GPD1L, UBP1, EXOSC5, IPO8, DENND4C, HAS3, SPIN1, ROR1, TSLIG3B, GEMIN8, SEPHS1, PREX2, FDXR, APBA2, MAP3K5, BAG5, THAP10, NEMP2, VANGL1, RPL41, RFC1, CCT3, PAWR, CD302, OBI1, HNRNPA0, TRIM54, MAT2B, NKX2-2, EEF1AKMT3, NAB1, POLR1G, SPATS2L, VAMP3, DMAC1, ITGA1, MKI67, RSL1D1, GDE1, RPL37, KLRG1, NR1D2, SLC9B2, MTR, TUBGCP3, NELFE, ZC3H12C, PAN2, ANXA11, RECQL, ETAA1, B3GALT5, ENC1, RNF44, ELK3, PCBP1, SAMD5, RPL6, ABCB7, SNRNP200, NPAT, DENND4A, BIVM, KCTD12, RPS13, TMEM64, P2RX7, DLGAP5, MBNL1, UNC93B1, NUP88, NOP53, AAR2, FAM20B, MIEF1, TBL3, CAND1, CDC25C, REXO1, DELE1, DHX33, MEPCE, MRPS2, MPP1, NME7, CLCN2, COL4A3, DHX40, CNOT7, KATNAL2, TBCD, RPS25, POC1A, RPS5, INCENP, SSRP1, MRPL4, TIAM1, EMB, CHID1, LIMA1, MT2A, TBX3, TRIM25, MBLAC2, CSNK2A2, TTC19, HDGF, HNRNPC, XRN2, ATXN7, KMT2A, NPM1, ARB2A, MDN1, CDC25B, PUM3, CARNMT1, IGBP1, BRME1, ADO, U2AF2, RSBN1L, TIPIN, USP36, ATG2B, LETMD1, STX10, RPL19, ABLIM1, ZRANB3, TSN, SF3B3, RPL35A, POLR3G, PHIP, CMBL, RPS6, TSEN34, PTDSS2, GART, LUZP1, KDM3B, SLC38A2, UGT8, PARP1, HHEX, PANK1, KRR1, RBM7, MGAT4B, GDNF, BIN3, RPS16, BAG6, KLF3, HMGA2, RPIA, PSD, ZNF548, EXOSC2, RNF135, RAPGEF5, HIP1, CHN2, PRPF4, ARFGEF2, AHCTF1, HNRNPU, POLR1C, WASF2, RTKN, SIM2, ARHGAP11A, SKP2, RBL1, RPS3A, ABTB1, UFM1, PTPN3, PRR11, DTD1, SORBS1, JADE2, MBTD1, RELL1, DIMT1, TOPORS, ZNF721, CCDC97, WDR46, ARHGEF6, YDJC, METTL13, CNIH1, PSME3, PDPR, DALRD3, RPL27A, MRE11, DHX9, LARP1, NUP43, EEF1D, ARHGDIA, ROPN1B, LCMT2, LFNG, RPL8, OGFRL1, TRIM59, C2CD5, WDR18, CCNT1, UBL4A, GTF2H1, HASPIN, RPL13, TRIM56, PREPL, ATG16L2, RPL23A, SH3RF3, RFT1, REXO2, CDYL, LOC102724159, MYO1D, PKP4, NCAPD2, LARS2, MOB1A, BCHE, DCTD, LRRCC1, THEM4, NOLC1, POU2F1, AKR1C3, TFCP2L1, NUP153, DCAF7, SIX5, DCP1B, STN1, TUBGCP4, NDC1, TBC1D4, RRN3, RAP1GAP2, DHX15, SPRY2, MYBL1, RMND1, KIF9, C3orf80, NTPCR, WDR4, PRAC1, EP400, PCBP2, KCTD15, AP3M2, NRXN2, TAPT1, KDSR, INTS11, BMP8B, RACGAP1, APPL1, CAMK1D, OPA1, BOD1, MAP2K5, HPS5, POGLUT2, RPL35, SMU1, RPUSD2, EIF3M, PALB2, DBP, ARHGEF28, RPL15, ABT1, MERTK, ME2, ZNF736, NUDT6, PGAP1, MIF4GD, SF3A1, ZNRF2, PURB, TMEM101, FIBP, GALNT3, PSMF1, SHQ1, CEP41, DUSP5, NPW, SLC35G1, PALD1, ZNF33A, KIAA0586, GDPD1, MARVELD1, S100PBP, IPO11, DKC1, GPD2, TMEM65, PHB1, NMNAT2, NOP14, RPRD2, ASAP2, DGKE, AVEN, GCN1, NUP155, RPL28, OSBPL3, SLC41A3, PTGR3, ADGRG6, EEA1, CENPL, GOLIM4, ESF1, KLF16, CGN, RPS3, TNPO2, TIMM50, IRAK1, PSMB8, PITPNB, URB2, FIRRM, ZC3H13, MANEAL, EIF3F, GSPT1, UCK2, TYSND1, PLPBP, UTP25, MYC, KIF14, IRX5, LRBA, CUL1, ARHGAP10, ZNF622, PTBP1, TMEM62, TSHZ1, IMP4, NSA2, DNAJC21, RAPGEF6, PLEKHG4, ITSN1, PRKAA1, MAPKAPK3, ZC3H7B, GRB14, ALG10B, PAXIP1, RPLP0, NCBP1, DUSP6, CNOT6L, PDS5B, KIF2A, SETDB2, LYPLA1, PHLPP1, FMR1, SPRED2, TMEM121, FEM1B, NUP54, ARMC6, TTLL12, TP53, ABI2, TWNK, SART3, TOMM7, ZFP62, CAPRIN1, NOP56, MLLT10, RPS11, BSPRY, FASTKD4, EIF2S3, RCC2, DDX55, PUS1, ATXN2L, UTP3, AFG2A, RSRC1, RNF220, EMC1, IRX3, OARD1, SLC44A1, CEP76, GTPBP4, FBXL14, RSAD1, SNX30, VSIG10, E2F2, DRAM1, IFIT5, WRAP53, TOMM22, RASA2, ERP27, RPL36, UBA52, SRP72, ZC3HAV1L, DHODH, PRP4K, RPS4Y1, PRKDC, CHERP, FBXL4, GPBP1L1, TMEM184C, CCNB1IP1, CCT4, EIF2D, EIF4E3, CCT2, MEST, ELOA, SOD2, NAF1, PMPCA, BICC1, WDR36, DZANK1, GRWD1, ZNF347, DCP1A, KIZ, SUZ12, PLXNA2, FKBP4, AIRIM, ZNF664, METTL8, ATP5MC2, HTRA2, DDX60, RAI14, SP4, FANCC, RNF43, NOTCH1, NKAPD1, XPOT, SPRING1, RPS4X, NELFB, TRMT61A, UBAC1, APEX1, DIS3, RBM26, PFKM, CBX5, ZFAND4, RABEPK, TFAM, YPEL2, MSH3, LSM2, HSPD1, GNL1, ZDHHC3, PROS1, CPSF3, SLC19A1, GNG12, IER2, MRPS16, PTGFRN, SMKR1, WDR82, RPL37A, RTTN, GABPB1, BCO1, GLS2, PDS5A, MCTP2, ZNF507, EIF2B1, TMC5, GTF2H3, SRSF2, SNW1, RPL7, TAF5, ZNF496, TRIM65, ZNF891, SIRPA, NUDT21, NHLRC2, GPC4, BUB1, SDC1, RPS14, RPL10A, VPS26C, RNASEH2B, UPF2, IPO5, NUP35, RPL30, B4GALT6, MAN2C1, DNAJA3, TFAP4, USP13, PTPRG, IRF2BPL, WDR89, FBXW9, MMS19, RPL9, MACROD1, TIMM13, HNRNPA1, LAP3, DARS2, OTUD1, POLE3, NDUFV1, MRM1, RNGTT, KAZN, ZFR, KCNAB2, RSF1, PLAGL2, ICAM1, DDX31, TKFC, CREBZF, RIF1, HCFC1, CUX1, NTHL1, SAMD4A, RPS29, IHH, WDR24, BAG1, SLC60A1, REXO4, HECTD1, SPIN4, MLLT6, GSK3B, HNRNPDL, CEBPZ, FAM76B, AEN, ITGA2, TTC27, CDCA8, FTO, SLC29A1, SYF2, PCNP, SLC35F3, TIMM9, TBC1D22A, HSF1, FBXW7, UIMC1, HAUS4, HGH1, EBNA1BP2, PITPNM1, ZNF581, TEAD4, OTUD4, UTP14A, SP1, TPX2, SLAIN1, SERBP1, ZNF829, EBF1, MPHOSPH8, GNA13, NTAN1, PPTC7, RRP1, MTRR, SMARCA5, DPH2, TRAIP, FYTTD1, HIVEP2, METTL1, INTS14, OXSR1, QSER1, KIF16B, GRK6, DCDC2, P2RY1, PSMG1, PIGS, SMYD4, HMGN4, SYNJ2BP, PDCD7, DR1, CCNA2, VARS1, PATZ1, POLH, UQCC4, ELP2, DDX21, RERG, SINHCAF, MRPS35, LINGO1, POLR3F, FBXO48, FOXO1, LMNB2, ATIC, STAG1, ZNF268, RPL7L1, UBXN1, THRA, RAD1, NOC2L, ERLIN1, ZNF141, NSD3, ZNF770, THOC3, EEF2, KAT14, WNT2, CHRAC1, CDV3, MGAT5B, TOMM70, PRPF40A, BTF3, JMJD1C, XPO7, YARS1, KLHDC3, ZC3H6, FANCM, POLR1E, ENTR1, CIAO1, CELF1, GNL3, ATRAID, TAF1, DLL1, RPL3, PARP8, FOXK1, TRIM8, NETO1, MFAP1, XPO5, SPR, STAT5B, PUS7L, ZIK1, GLYCTK, CIBAR1, PRMT3, CCDC51, GTSE1, MED12L, GUCY1A2, NAA50, SLC35B4, HS2ST1, CLPX, STK38L, MGME1, DDX54, IGSF23, BRD7, ATP11B, UTP23, PRKAG2, ALMS1, IARS2, ZNF33B, LRRC8C, RRP7A, HOXB13, EIF2A, AFG3L2, RPL21, DHX16, CRKL, AHCY, EIF4B, LNX2, LAMB1, RCN2, FOXM1, PRNP, MRPS34, POLR1D, CNRIP1, ARRDC3, MRPL9, WWP2, TSFM, NBEAL2, TSR1, TXLNG, RPL18A, SUPT16H, NANP, STAMBPL1, AIMP2, FBXO41, KCTD2, TOM1L1, SF3A3, TMTC4, INTS2, ASCC3, BCL11A, TMEM222, RPL32, IL17RD, RPL23, NOC3L, DZIP1L, APP, MAPK13, RPS23, HSP90AA1, DENND6A, ZDHHC8, THEM6, WDR33, PAPSS2, MIGA1, BAZ1B, ALKBH3, BTF3L4, ELK1, GMCL1, CLN6, DHPS, LMX1B, BLOC1S5, SAXO6, EIF3B, DDX6, ZNF551, EIF3D, RPS7, TRAF7, FBXW8, GTF3C2, KIAA1958, PELI2, ACAP2, MAML3, DIAPH1, BIRC3, HDGFL3, MAPKAPK5, TTC9C, HNRNPUL1, BMS1, PPP1R26, MAK16, PAN3, EIF3L, INTS7, RPL10, UPP1, ZNF136, CCDC117, WDR12, ERAP1, THAP11, PTCD3, RGS12, RAD51D, WDR74, RANBP6, TMED8, TAF1D, SNX10, P2RX5, ZC3H18, MUTYH, EARS2, NR3C1, UBR5, LRRC8D, EIF4EBP2, UBR7, IPO7, RPL29, CLNS1A, ADAT2, PPP6C, KLHL28, RAMP1, NELFCD, SPEN, RRP9, ERI1, DSC3, ATR, G3BP1, GATC, RNF8, YWHAE, SMC5, CDK4, MYBBP1A, TMA16, RBM12B, TFRC, PTBP3, TCOF1, RBM3, TMEM245, WASF1, HAUS3, WDR3, APH1A, TTC17, TPP2, STOML2, ADCY3, TUFM, METTL27, TPCN1, BOD1L1, SBNO1, MRTO4, ZNF519, PEX5, HSPH1, THAP6, POLR2M, SOWAHC, KNOP1, HNF1B, SREK1IP1, CFAP97, ZNF792, PABPC4, POLE, SLC25A19, ALDH1B1, CYBRD1, ERVFRD-1, SIX2, HEY1, EIF3K, QTRT2, GABPA, DOCK1, TMEM237, TOMM20, DNAAF5, KIF5B, DNAH2, UTP18, N4BP2, PTPRB, TLCD4, MGP, CDC123, PES1, POLR2D, MFAP3, TESMIN, NEFL, SMARCA2, RPL7A, GRSF1, BRINP1, DLST, KNL1, TPR, FUS, NTF3, SET, LAD1, RAB3IP, MLH1, ECT2, CTCF, NPM3, EIF1, ZNF678, TDP1, CPT1A, SEC24B, FAF1, LYRM7, ZRANB2, MIMS1, DFFA, MAP4, DCBLD2, UGCG, GSTCD, CRTAP, ANKRD13B, NFYB
Column: 41467_2020_20820_MOESM6_ESM.xlsx-Supplementary_Data_3-Unnamed_8
Caption: analyzed the transcriptome changes of the VCaP cells overexpressing SPOP mutants (SPOP-MTs; SPOP-Y87C, -F102C, -F1**3**)  Supplementary Data 3

Genes (1111): TIMM9, RDX, ADO, COL4A3, IRF2BP2, PRPSAP1, KIZ, UIMC1, RPL29, CDK4, SMARCC1, HSP90AB1, CHID1, DIMT1, ZC3H7B, TPR, DHX33, MMS19, CCDC85B, SIRPA, HNF1B, ANKRD13B, ILF3, RPS3A, YPEL2, LNX2, TP53INP1, ARHGAP20, TMA16, RPL7A, PDPR, LRBA, EMB, HNRNPA1, HNRNPU, SRSF2, PITPNM1, PSME3, PALS2, UCK2, SAXO6, PTCD3, MAT2B, DENND6A, XIAP, KCTD2, HHEX, MFAP1, SOWAHC, KCNAB2, SYK, TIMM13, PPP6C, FOXO1, LETMD1, RAPGEF6, DDX18, METTL27, SPEN, BSPRY, ARFGEF2, GATA2, SLC35G1, GLYCTK, ZNF581, RSBN1L, KIF9, TMEM121, RPL13, ZNF33B, FBXL4, CEP76, SP4, PTPRG, VANGL1, DMAC1, LARS2, TBCD, HSPD1, GATC, PGAP1, HIP1, RPS14, RPL10A, KIF5B, GNL3, THOC3, CENPP, APH1A, TMEM129, SARS1, CLPX, DUSP6, HS2ST1, PARP8, SCFD2, DHX16, WASF1, ZC3H18, PRKDC, AKR1C3, TSEN34, RAMP1, PURB, BAZ1B, CDC123, TCP11L1, NMNAT2, DIAPH1, IRAK1, MIMS1, LMNB2, MANEAL, DCAF7, EIF3B, PTAR1, RPL19, SF3B3, UBP1, TAF5L, POLR3G, UBL4A, ANXA11, SDC1, ZNF136, GLS2, PATZ1, RTTN, RSF1, DNAJC21, CELF1, ZNF268, BIRC3, SCAMP5, KLF16, SNU13, C12orf76, QDPR, INTS11, DZIP1L, RSAD1, FRMD6, KMT2A, RACGAP1, BCL11A, NKX2-2, PLXNA2, SLC11A2, VARS1, S100PBP, MTIF2, KIAA1958, CNOT6L, TMC5, POLE, THAP11, GOLIM4, ELAC2, TTC19, SNW1, RPL35A, NOL8, DARS2, FKBP4, P2RY1, PABPC4, NHLRC2, POLR1G, ASCC3, ZNF141, MAPK13, TSHZ1, ZNF792, SLC60A1, PIGN, SART3, NTHL1, CCT3, MRM2, DOCK1, ENOX2, POLE3, RPS23, POLR1E, EIF4B, PTPN3, NR1D2, WRAP53, CUL4B, TTC27, DLL1, AP3M2, TAF1D, RPL23A, CHML, ZNF33A, HTRA2, PLPBP, ABI2, CRTAP, TBX3, GDNF, MTRR, NME7, AFG2A, RPL28, RPS13, ZNF548, EIF2S3, PROS1, RAD51D, MAML3, PUS7L, PTBP1, PRKAG2, LRRC8D, SCAPER, RFC1, SKP2, B3GALT5, GTSE1, TMEM117, BMP8B, XPOT, TMEM245, TSLIG2, QTRT2, TOM1L1, GPBP1L1, WDR46, GLRB, TSN, PLAGL2, MIF4GD, DCTD, MRM1, ZNF829, POLR2M, STOML2, DENND4C, KNL1, KLRG1, BTF3, CDYL, MAP4, PIGS, HIPK3, CREBZF, RAB39A, CCDC97, PRICKLE4, ZRANB3, NDUFV1, CCNI, DCDC2, MGME1, DENND4A, KLHDC3, ABCB7, TAPT1, EMC1, RPS4X, CUL3, NPW, CFAP97, RPS29, OPA1, CAMK1D, GRSF1, ATG16L2, BLOC1S5, UTP18, WDR12, TNPO2, ITSN1, AHCTF1, NOTCH1, LPXN, FYTTD1, TMEM101, PAN2, MYC, UPP1, TTC9C, PTPRB, FUBP1, KIF16B, KIF2A, CHERP, HPS5, ZNF622, ELF1, PDCD7, VSTM5, RNASEH2B, UBR5, RCN2, CAND1, ZNRF2, EIF2D, VIRMA, HDGFL3, CA11, BAG6, DHODH, ZC3H13, PREX2, SCIN, RAI14, SIX2, NUP153, URB2, PPT1, LCMT2, LSM2, MLLT10, ELOA, RAD1, ZDHHC3, AHCY, RPLP1, RPL36, PKP4, MRPS35, DHX40, ESF1, PCID2, UTP23, RPL39, LGALS3BP, NOP56, RRN3, HECTD1, EEF1B2, TTLL12, NIFK, SPIN4, CUL1, RABEPK, SEH1L, KLF3, SPRED2, GSTCD, RPL27, RRP7A, RBM12B, ZNF678, ZNF891, FDXR, METTL1, SYNJ2BP, WDR33, IL17RD, DDX60, THAP10, MIGA1, PSMF1, GUCY1A2, SP3, SUPT16H, DSC3, PPP1R26, WDR24, RCC1, FRG1, SBNO1, TESMIN, SLC44A1, UTP25, WDR36, HIVEP2, RPL4, POLA1, ADCY3, PFKM, ITM2A, TSEN54, PRPF38A, MUTYH, MERTK, ZIK1, KIAA0586, ETAA1, DTD1, IFIT5, TRMT61A, EARS2, NUBP2, PRKAA1, FARSA, UPF2, TOMM70, IARS2, GEMIN8, GRWD1, PDIK1L, NOC3L, TKFC, LAP3, FANCM, RNF135, ALOX15, NTF3, STAT5B, DR1, HNRNPUL1, DNAJA3, MRTO4, RPL10, IDH3B, PITPNB, TIAM1, MRPL9, GABPB1, MED12L, WDR4, SNRNP200, EIF1, TOMM22, IPO11, NUDT21, PLEKHG4, LAD1, RRP1, RNF44, SYNCRIP, NUDCD1, FBXW7, KLHL28, MACROD1, PREPL, HAUS3, GTF3C2, IPO5, CAPN15, SLC25A19, RBM26, RPL6, DNAH2, TPX2, NPM1, EIF3A, SH3RF3, XPO5, STARD7, PRPF19, DDX6, BUB1, KAT14, CSTF2, RAPGEF5, GPD2, EEF1A1, RPL8, ATXN2L, MSH3, SSTR5, IGBP1, SSRP1, SCN2A, MAPKAPK3, THEM6, RPL7, ZNF664, RERG, REG4, RPS7, TUFM, MBNL1, RRP15, RIF1, RNGTT, THAP6, PEX5, SRGAP2, FOXM1, MGAT4B, EIF4EBP2, LOC102724159, MKI67, NKAPD1, SRP72, MYBL1, EEF2, BCHE, KCTD12, CDC25B, LMX1B, IRX3, GALNT3, HOXB13, BMS1, LRRCC1, BCO1, CARNMT1, KAZN, SMKR1, KATNAL2, DNAAF5, METTL13, NSA2, SMYD4, BIN3, TSLIG3B, GDI2, POC1A, CENPL, ZC3H12C, BAG1, EP400, HMGN4, MRPS16, NELFB, SLC29A1, ADAT2, MOB1A, INTS7, PES1, PAWR, MAP3K5, KNOP1, FBXO4, MGP, CDV3, MYO19, GTF2H3, ARMC6, KDSR, NCAPD2, HNRNPDL, JMJD1C, UBXN1, RBM12, LSM11, UTP14A, TMEM62, CBX5, PSD, HAS3, XRN2, MFAP3, HAUS4, RPL37, INCENP, SLC9B2, RBM7, LINGO1, NAB1, CHRAC1, RPS11, SIX5, ERLIN1, ZNF551, TP53, NUP155, WDR18, ATR, DDX23, NAA50, GPD1L, SERINC3, RPL32, EIF3K, RMND1, FBXW8, NPM3, ERVFRD-1, TMEM237, METTL8, ATG4C, DZANK1, CPT1A, VAMP3, ABTB1, CRKL, BRINP1, U2SURP, SAMD4A, SP1, FANCC, RTKN, MRPL3, OSGEPL1, PCBP1, GRK6, WNT2, PPP1R9B, CEP41, DIS3, NUP35, UGT8, POLH, RECQL, PAPSS2, FAM20B, CIAO1, REXO1, FASTKD4, AVEN, GNL1, ETS2, RPL41, NDC1, CD302, ZC3HAV1L, ATXN7, HOOK1, PELI2, CCDC50, TBL3, NR3C1, LIMA1, DDX54, HEY1, FBXO11, KIF14, BTF3L4, IGSF23, MRGPRX3, PTBP3, WDR74, CNNM1, ZBTB26, HCFC1, SERBP1, FAM76B, TLCD4, NTPCR, TMEM65, DCP1A, RPS3, SLC35B4, OTUD1, ERI1, RAB3IP, RPL3, TRMT6, MRPS2, SMARCA2, SMC5, CYBRD1, RPSA, NEFL, CLCN2, CLUH, CUX1, IPO7, RPL30, RSRC1, MAL2, OBI1, FBL, NELFE, CCNB1IP1, ELK3, BAG5, MBLAC2, EEA1, STN1, AIRIM, YWHAE, TMEM64, TMEM69, KDM3B, U2AF2, PALB2, TRAIP, TFAP4, LYPLA1, EIF5A2, MLH1, RPUSD2, PAN3, TRMT5, BTG1, RPS4Y1, NIP7, HNRNPC, C3orf80, TOPORS, PHB1, ZNF736, LRRC8C, HSF1, FTO, REXO2, EEF1D, ACOXL, SNX10, CDK19, APP, PTGFRN, HSP90AA1, DHPS, ARB2A, CNIH1, FIRRM, ECT2, ATRAID, TDP1, BYSL, CDCA8, TAF5, ROPN1B, GSK3B, SNX30, OSBPL3, POLR1D, RBM3, SLC38A2, LAMB1, DELE1, CEP295, RPIA, NUP43, BOD1L1, ITGA2, SHQ1, ZFAND4, TEAD4, FEM1B, EEF1AKMT3, TSR1, FOXK1, C2CD5, DHX9, NRXN2, DGKE, BICC1, PRPF4, CCNA2, UNG, DDX31, IER2, ZC3H6, CNOT8, UQCC4, STAMBPL1, DDX55, PANK1, NPAT, POLR1B, P2RX7, MRE11, NUP54, REXO4, WDR82, RAP1GAP2, ITGA1, TMEM184C, HGH1, DKC1, IHH, RANBP6, FYCO1, PAXIP1, WASF2, CEBPZ, HDAC3, ABT1, KCTD15, ME2, NOC2L, NOLC1, LYRM7, ASAP2, MAPKAPK5, RPS18, TRIM56, MPHOSPH8, GMCL1, KRR1, RASA2, SMARCA5, PCNP, FMR1, CDC25C, JADE2, STAG1, ENOX1, GBE1, ATIC, HDGF, FBXO48, PMPCA, ZNF519, PUS1, DFFA, WBP11, SAMD5, TBC1D4, RPL27A, BRME1, CCDC117, NOD1, DDX21, APPL1, DBP, WDR75, MDN1, CCDC28A, CNOT7, IVNS1ABP, USP13, POGLUT2, TBC1D22A, TOMM7, NEMP2, TOMM20, HMGA2, ZKSCAN1, TRIM8, RPS5, TCOF1, MTR, FJX1, RNF220, YDJC, ZNF507, N4BP2, MAK16, EXOSC2, ABLIM1, STX10, PTPN11, WWP2, CGN, TFAM, PTDSS2, FUS, ROR1, PCBP2, DCBLD2, P2RX5, SLC25A40, IRF2BPL, INTS14, SLC35F3, CPSF3, EIF4E3, CNRIP1, ENC1, RAE1, RCC2, ERAP1, ZDHHC8, TRIM65, TUBGCP3, POLR3F, RPL35, FBXL14, OXSR1, ALMS1, PARP16, TYSND1, GDPD1, CIBAR1, RPS16, DPH2, FBXW9, VPS26C, THRA, ARHGAP10, GARS1, EFTUD2, ATP23, YARS1, EIF3M, DDX10, ENTR1, DRAM1, NOP53, GABPA, ALKBH3, XPO7, FBXO41, APBA2, TAF1, ADGRE5, TMTC4, MIEF1, GTPBP4, ALG10B, DLST, GRB14, UBR7, VSIG10, SEC24B, SMU1, KIF4A, ATG2B, EIF2B1, TFCP2L1, SINHCAF, RPL5, TWNK, FIBP, PHIP, UBAC1, AAR2, PRP4K, PUM3, MBTD1, PRAC1, NOP9, NELFCD, RSL1D1, NUP88, ADGRG6, PDS5A, LARP1, ZNF219, SPRY2, GCN1, DUSP5, EIF3D, PRPF8, ZNF496, RPL37A, UBE3A, ARHGEF6, BIVM, ELP2, POLR1C, PARP1, ATP5MC2, RELL1, DPY19L3, IMP4, DET1, MRPL4, SF3A1, PRPF6, ARRDC3, RNF43, AFG3L2, RPL18A, FAF1, ATP11B, POLR2D, CCNT1, TTC17, TIPIN, POU2F1, THEM4, RNF8, RFT1, RPRD2, ICAM1, HASPIN, IPO8, NSD3, STK38L, NAF1, APEX1, BOD1, MARCHF6, ZNF347, TBC1D15, FDX1, UGCG, GSPT1, AIMP2, RPL21, SLC41A3, SORBS1, SMAD3, EIF2A, EIF3F, SLAIN1, VTA1, RPL15, ZNF503, SIM2, ARHGEF28, ARHGAP11A, MAN2C1, G3BP1, E2F2, SET, SPRING1, PRMT3, PSMB8, TOE1, DLGAP5, RACK1, MEST, PTGR3, ZFR, MPP1, UBA52, DCP1B, TSFM, PRNP, PRPF40A, EBF1, AEN, BOP1, MCTP2, GART, MYBBP1A, TXLNG, ACAP2, ARHGDIA, WDR3, SETDB2, SPATS2L, CAPRIN1, TRAF7, RPS6, SPIN1, MEPCE, MARVELD1, CFAP300, MYO1D, CCT4, MAP2K5, SLC19A1, RBL1, EBNA1BP2, B4GALT6, IRX5, MLLT6, OTUD4, DHX15, UNC93B1, ZNF770, PRR11, LUZP1, ZRANB2, PSMG1, TRIM25, PDS5B, DUSP2, CCDC51, NFYB, TMEM222, ESYT1, ERP27, SYF2, GNG12, RPLP0, TRIM59, GPC4, NUDT6, TPCN1, ALDH1B1, GNA13, TRIM54, TMED8, NTAN1, FBXO33, TFRC, PPTC7, CLNS1A, NCBP1, GEMIN4, RPL9, TPP2, SUZ12, USP36, SF3A3, ZFP62, NOP14, RPL23, DALRD3, CLN6, BRD7, WDR89, CMBL, UTP3, CTCF, ELK1, LFNG, RGS12, QSER1, RPS25, SEPHS1, NETO1, EIF3H, TMEM45B, UFM1, GDE1, NANP, SPR, TUBGCP4, HNRNPA0, MGAT5B, EIF3L, PALD1, ZNF721, TIMM50, HSPH1, RRP9, OARD1, PCIF1, CTC1, NAT10, OGFRL1, NBEAL2, PHLPP1, EXOSC5, GTF2H1, MRPS34, CCT2, CSNK2A2, RPL7L1, MT2A, GTF3C3, INTS2, SREK1IP1
Column: 41467_2020_20820_MOESM6_ESM.xlsx-Supplementary_Data_3-Unnamed_10
Caption: analyzed the transcriptome changes of the VCaP cells overexpressing SPOP mutants (SPOP-MTs; SPOP-Y87C, -F102C, -F1**3**)  Supplementary Data 3

Paper: PMC7854732 (part 3 of 4)
